Gene lists read by software from the paper's tables and supplementary files (Rummagene). Names were converted to human gene symbols, whatever the organism studied; row order is not kept.

Genes (12): CCL2, CCL5, CSF1, EPO, IL10, IL13, IL18, IL2, IL4, IL5, IL6, VEGFA
Column: ijms-23-11447.nxml--Cytokine
Caption: rats resulted in a non-significant trend to increase PGC-1α mRNA expression in the EDL (**Table 3**)  The effects of AM251 and acute adiponectin treatment on skeletal muscle gene expression in HFD rats. The soleus and EDL were obtained from HFD rats treated with vehicle or AM251 for 6 weeks and exposed ex vivo to 0.1 µg/mL of adiponectin (n = 7–9) or adiponectin vehicle (n = 6–9) for 30 min. All data are presented as a mean ± SEM in arbitrary units (normalized to housekeeping genes, GAPDH, cyclophilin and β-actin.)ADIPOR1ADIPOR2APPL1APPL2FATCD/36AMPKPDK4PGC-1α

Genes (5): ADIPOR1, ADIPOR2, APPL1, APPL2, PDK4
Column: ijms-23-11447.nxml--Gene

Paper: PMC9569643
